Paper: PMC10646529
Source: Rummagene, which extracts columns of genes from supplementary tables. Genes are given as human symbols even where the study used another organism, and not in the table's order.

Column: Table1.xlsx-Table_S2-Gene_Symbol
Caption: Click here for additional data file
Genes (165): ADAR, AIFM1, AIFM2, AIM2, ANGPT2, ANXA1, AREL1, ATG5, AURKA, AURKC, AVEN, AXL, BBC3, BCL2, BCL2L1, BID, BIRC2, BIRC3, BMI1, BRD4, C5, C6, C7, C9, CASP10, CASP2, CASP6, CASP8, CD274, CD40LG, CD74, CDC37, CDK9, CFLAR, CHMP4B, CTSB, CXCL5, CYLD, DAPK1, DIABLO, DNM1L, EGR1, ESR2, EZH2, FADD, FAS, FASLG, FASN, FKBP1A, FLOT1, FLOT2, FMR1, FNDC4, FNDC5, FPR1, GJB1, GNLY, GSDMD, GSK3A, GSK3B, HGF, HMGB1, HNRNPA1, HSP90AA1, HSPA5, HTRA2, ID1, IFNB1, IKBKB, IL37, IL6, IPMK, ITPK1, JUN, KL, KLHDC10, MAP3K7, MAPK14, MEFV, MERTK, METTL3, MIF, MKRN1, MLKL, MTX1, MTX2, MYC, MYD88, MYH9, NAT1, NAT2, NFE2L2, NFKB1, NFKBIA, NGFR, NOX4, OGT, OTULIN, PANX1, PARP1, PDCD6IP, PELI1, PGLYRP1, PITPNA, PLK1, PPP1R3G, PRKAA1, PRKAA2, PRKN, PTEN, PTGER3, PTGES3, RALBP1, RB1, RCN1, RELA, RIPK1, RIPK3, SERTAD1, SFTPA1, SIRT2, SIRT3, SIRT5, SIRT6, SLC25A37, SLC39A7, SOAT1, SP1, SPATA2, SQSTM1, SRC, STING1, STUB1, TIMM50, TLR4, TNF, TNFAIP3, TNFRSF10A, TNFRSF10B, TNFRSF12A, TNFRSF1A, TNFRSF21, TNFSF10, TNFSF12, TNIP1, TNIP3, TP53, TP53I3, TRADD, TRAF2, TRAF5, TRIM72, TRPC6, TRPM7, TXN, TYRO3, UBE2H, UCHL1, UHRF1, USP22, UVRAG, XIAP, ZBP1, ZFP91, ZNF7

Column: Table1.xlsx-Table_S3-Gene_Symbol
Caption: Click here for additional data file
Genes (55): ADAR, ANXA1, ATG5, AURKC, BCL2L1, BIRC2, BIRC3, BRD4, C9, CASP6, CASP8, CDC37, CDK9, CFLAR, CTSB, DAPK1, EGR1, FADD, GNLY, GSK3A, HMGB1, HNRNPA1, HSPA5, HTRA2, IKBKB, ITPK1, JUN, KLHDC10, MAP3K7, MAPK14, MEFV, MKRN1, MTX1, NFE2L2, NFKB1, OGT, PELI1, PGLYRP1, PITPNA, PRKAA1, PRKAA2, PTGES3, RB1, SIRT2, SIRT6, SLC25A37, SLC39A7, SOAT1, SPATA2, STUB1, TIMM50, TNFRSF10B, TNIP1, TRAF5, TRPC6

Column: fgene-14-1276963.nxml--Vars
Caption: validation groups. Twenty-eight genes with a high correlation with IFTA were screened by Stepglm[both] (**Table 2**)  Necroptosis-related genes strongly associated with IFTA screened by Stepglm[both]ANXA1BIRC3BRD4CASP6CASP8CFLARFADDGNLYGSK3AHNRNPA1JUNKLHDC10MAPK14MKRN1PELI1PGLYRP1PITPNAPRKAA2PTGES3SIRT2SLC25A37SLC39A7SOAT1SPATA2STUB1TIMM50TNFRSF10BTRAF5
Genes (28): ANXA1, BIRC3, BRD4, CASP6, CASP8, CFLAR, FADD, GNLY, GSK3A, HNRNPA1, JUN, KLHDC10, MAPK14, MKRN1, PELI1, PGLYRP1, PITPNA, PRKAA2, PTGES3, SIRT2, SLC25A37, SLC39A7, SOAT1, SPATA2, STUB1, TIMM50, TNFRSF10B, TRAF5
